Paper: PMC6560897
Gene lists read by software from the paper's tables and supplementary files (Rummagene). Names were converted to human gene symbols, whatever the organism studied; row order is not kept.

Column: 12881_2019_Article_841.nxml--Gene_or_gene_product
Caption: Analysis of the GSE48060, GSE83500, GSE973**2**  Differentially expressed gene or gene product suggested by the closed BITOLA systemLPAFCGR3BSTARESR1GNB3PAG1NSFESDLCATDMDARCNR1CPAMD8HLA-BMTHFRCD4IL6REREPADI4SERPINA1PTPRCPPBPNCAM1
Genes (23): AR, CD4, CNR1, CPAMD8, DMD, ESD, ESR1, FCGR3B, GNB3, HLA-B, IL6, LCAT, LPA, MTHFR, NCAM1, NSF, PADI4, PAG1, PPBP, PTPRC, RERE, SERPINA1, STAR
